Gene lists read by software from the paper's tables and supplementary files (Rummagene). Names were converted to human gene symbols, whatever the organism studied; row order is not kept.

Genes (7): PLN, DES, RBM20, LMNA, DSP, FLNC, TTN
Column: v1.xml-Table_2-Gene

Paper: PMC13607252
